Paper: PMC5945505
Source: Rummagene, which extracts columns of genes from supplementary tables. Genes are given as human symbols even where the study used another organism, and not in the table's order.

Column: oncotarget-09-20409-s003.xlsx-Supplementary_Table_2-Supplementary_Table_2_Genes_showing_significant_CNAs_based_on_BH_FDR_selection
Caption: calls. Among the concordant genes, 143 presented CN losses and 87 presented CN gains (**Supplementary Table 2**)
Genes (241): ABL1, ABL2, ADAMTS20, ADGRA2, ADGRB3, ADGRL3, AFF1, AKAP9, AKT1, APC, ARID1A, ARID2, ASXL1, ATM, ATR, AURKA, AURKB, AURKC, AXL, BCL10, BCL2L1, BCL6, BLM, BLNK, BMPR1A, BRAF, BRD3, BRIP1, BUB1B, CCND1, CCND2, CCNE1, CDC73, CDH1, CDH2, CDH20, CDK8, CDKN2A, CEBPA, CHEK1, CHEK2, CILK1, CKS1B, CMPK1, COL1A1, CRBN, CREB1, CREBBP, CRKL, CRTC1, CSF1R, CSMD3, CTNNA1, CTNNB1, CYLD, CYP2C19, DAXX, DCC, DICER1, DNMT3A, DPYD, DST, EGFR, EML4, EP300, EP400, EPHA3, EPHB1, ERBB2, ERBB3, ERCC2, ERCC5, ERG, ESR1, EXT1, EZH2, FANCA, FANCD2, FBXW7, FGFR1, FGFR2, FGFR3, FGFR4, FLCN, FLT1, FLT3, FOXO1, FOXO3, FOXP1, FOXP4, FZR1, GATA2, GDNF, GNAS, GRM8, GUCY1A2, HIF1A, HNF1A, HOOK3, HSP90AA1, HSP90AB1, IDH2, IGF1R, IGF2, IGF2R, IKBKB, IL6ST, IL7R, IRS2, ITGA10, ITGA9, ITGB2, ITGB3, JAK1, JAK2, JAK3, KAT6A, KDR, KIT, KMT2C, KNL1, LCK, LIFR, LPP, LRP1B, LTK, MAF, MAGI1, MALT1, MAP2K1, MAPK1, MARK1, MARK4, MBD1, MCL1, MDM4, MET, MITF, MLH1, MLLT10, MN1, MPL, MSH2, MTOR, MTR, MUTYH, MYC, MYH9, NBN, NCOA2, NF1, NF2, NFKB1, NIN, NLRP1, NOTCH1, NOTCH2, NOTCH4, NPM1, NRAS, NSD1, NSD2, NTRK1, NTRK3, NUMA1, NUP214, PAX5, PAX7, PBRM1, PDE4DIP, PDGFB, PDGFRA, PER1, PGAP3, PIK3C2B, PIK3CD, PIK3CG, PIK3R1, PIK3R2, PIM1, PKHD1, PLCG1, PLEKHG5, PML, PMS2, POT1, PPARG, PRKDC, PTCH1, PTGS2, PTPN11, PTPRD, PTPRT, RAD50, RAF1, RALGDS, RB1, RET, RNF213, ROS1, RPS6KA2, RRM1, RUNX1, SAMD9, SDHA, SDHB, SDHC, SETD2, SF3B1, SMAD2, SMAD4, SMARCA4, SMARCB1, SRC, SUFU, SYK, SYNE1, TAF1L, TCF12, TCF3, TCF7L1, TCL1A, TET1, TET2, TGM7, THBS1, TIMP3, TNK2, TOP1, TP53, TPR, TRIM24, TRIM33, TRIP11, TRRAP, TSC1, TSHR, UBR5, WRN, ZNF384, ZNF521

Column: oncotarget-09-20409-s006.xlsx-Supplementary_Table_5-Unnamed_1
Caption: (N), stage, tumor size (T) and/or presence of metastasis (M1) (p-value < 0.05). See **Supplementary Table 5**
Genes (58): ABL1, ADGRB3, APC, ARID2, ATM, ATR, AURKC, AXL, BMPR1A, COL1A1, CRBN, CYP2C19, DCC, DICER1, EPHA3, ERCC5, ERG, ESR1, FBXW7, FLT1, FLT3, FOXO1, IL7R, IRS2, ITGA9, ITGB3, KDR, LCK, LRP1B, MAF, MALT1, MBD1, MITF, MLH1, MLLT10, MPL, MTOR, MYH9, NOTCH1, PDGFRA, PIK3R1, PKHD1, PLCG1, PTCH1, RALGDS, SDHA, SDHB, SETD2, SMAD2, SRC, SYK, TAF1L, TET2, TIMP3, TRIM33, TSC1, UBR5, WRN

Column: oncotarget-09-20409.nxml--CNAs_DETECTED_IN_37_CC
Caption: genes”. “Common genes” and “site-associated genes” are listed in Supplementary Tables 6 and Table **4**  Genes with CNAs showing significant association with tumors arising in specific colon sites by χ2 testAscendingcolon(n = 7)Geneswith CN LOSSPDGFBDCCWRNNOTCH2SMAD4RNF213APCPIK3R1RETPKHD1Genes with CN GAINBCL2L1UBR5
Genes (20): BCL2L1, CCND1, CCNE1, CDK8, CDKN2A, CEBPA, CHEK2, FANCA, FBXW7, FOXO3, HSP90AA1, IRS2, MAF, NPM1, NRAS, PAX5, PMS2, SRC, SUFU, TCL1A

Column: oncotarget-09-20409.nxml--GENE_SYMBOL
Genes (12): APC, BCL2L1, DCC, NOTCH2, PDGFB, PIK3R1, PKHD1, RET, RNF213, SMAD4, UBR5, WRN

Column: oncotarget-09-20409-s008.xlsx-CC01-Gene_Symbol; oncotarget-09-20409-s008.xlsx-CC02-Gene_Symbol; oncotarget-09-20409-s008.xlsx-CC03-Gene_Symbol; oncotarget-09-20409-s008.xlsx-CC04-Gene_Symbol; oncotarget-09-20409-s008.xlsx-CC05-Gene_Symbol; and 45 more
Caption: false discovery rate and CNAs were considered significant when the q-value was ≤ 0.05 (**Supplementary File 1**)
Genes (408): ABL1, ABL2, ACVR2A, ADAMTS20, ADGRA2, ADGRB3, ADGRL3, AFF1, AFF3, AKAP9, AKT1, AKT2, AKT3, ALK, AMER1, APC, AR, ARID1A, ARID2, ARNT, ASXL1, ATF1, ATM, ATR, ATRX, AURKA, AURKB, AURKC, AXL, BAP1, BCL10, BCL11A, BCL11B, BCL2, BCL2L1, BCL2L2, BCL3, BCL6, BCL9, BCR, BIRC2, BIRC3, BIRC5, BLM, BLNK, BMPR1A, BRAF, BRD3, BRIP1, BTK, BUB1B, CARD11, CBL, CCND1, CCND2, CCNE1, CD79A, CD79B, CDC73, CDH1, CDH11, CDH2, CDH20, CDH5, CDK12, CDK4, CDK6, CDK8, CDKN2A, CDKN2B, CDKN2C, CEBPA, CHEK1, CHEK2, CIC, CILK1, CKS1B, CMPK1, COL1A1, CRBN, CREB1, CREBBP, CRKL, CRTC1, CSF1R, CSMD3, CTNNA1, CTNNB1, CYLD, CYP2C19, CYP2D6, DAXX, DCC, DDB2, DDIT3, DDR2, DEK, DICER1, DNMT3A, DPYD, DST, EGFR, EML4, EP300, EP400, EPHA3, EPHA7, EPHB1, EPHB4, EPHB6, ERBB2, ERBB3, ERBB4, ERCC1, ERCC2, ERCC3, ERCC4, ERCC5, ERG, ESR1, ETS1, ETV1, ETV4, EXT1, EXT2, EZH2, FANCA, FANCC, FANCD2, FANCF, FANCG, FAS, FBXW7, FGFR1, FGFR2, FGFR3, FGFR4, FH, FLCN, FLI1, FLT1, FLT3, FLT4, FN1, FOXL2, FOXO1, FOXO3, FOXP1, FOXP4, FZR1, G6PD, GATA1, GATA2, GATA3, GDNF, GNA11, GNAQ, GNAS, GRM8, GUCY1A2, HCAR1, HIF1A, HLF, HNF1A, HOOK3, HRAS, HSP90AA1, HSP90AB1, IDH1, IDH2, IGF1R, IGF2, IGF2R, IKBKB, IKBKE, IKZF1, IL2, IL21R, IL6ST, IL7R, ING4, IRF4, IRS2, ITGA10, ITGA9, ITGB2, ITGB3, JAK1, JAK2, JAK3, JUN, KAT6A, KAT6B, KDM5C, KDM6A, KDR, KEAP1, KIT, KLF6, KMT2A, KMT2C, KNL1, KRAS, LAMP1, LCK, LIFR, LPP, LRP1B, LTF, LTK, MAF, MAFB, MAGEA1, MAGI1, MALT1, MAML2, MAP2K1, MAP2K2, MAP2K4, MAP3K7, MAPK1, MAPK8, MARK1, MARK4, MBD1, MCL1, MDM2, MDM4, MEN1, MET, MITF, MLH1, MLLT10, MMP2, MN1, MPL, MRE11, MSH2, MSH6, MTOR, MTR, MTRR, MUC1, MUTYH, MYB, MYC, MYCL, MYCN, MYD88, MYH11, MYH9, NBN, NCOA1, NCOA2, NCOA4, NF1, NF2, NFE2L2, NFKB1, NFKB2, NIN, NKX2-1, NLRP1, NOTCH1, NOTCH2, NOTCH4, NPM1, NRAS, NSD1, NSD2, NTRK1, NTRK3, NUMA1, NUP214, NUP98, PAK3, PALB2, PARP1, PAX3, PAX5, PAX7, PAX8, PBRM1, PBX1, PDE4DIP, PDGFB, PDGFRA, PDGFRB, PER1, PGAP3, PHOX2B, PIK3C2B, PIK3CA, PIK3CB, PIK3CD, PIK3CG, PIK3R1, PIK3R2, PIM1, PKHD1, PLAG1, PLCG1, PLEKHG5, PML, PMS1, PMS2, POT1, POU5F1, PPARG, PPP2R1A, PRDM1, PRKAR1A, PRKDC, PSIP1, PTCH1, PTEN, PTGS2, PTPN11, PTPRD, PTPRT, RAD50, RAF1, RALGDS, RARA, RB1, RECQL4, REL, RET, RHOH, RNASEL, RNF2, RNF213, ROS1, RPS6KA2, RRM1, RUNX1, RUNX1T1, SAMD9, SBDS, SDHA, SDHB, SDHC, SDHD, SEPTIN9, SETD2, SF3B1, SGK1, SH2D1A, SMAD2, SMAD4, SMARCA4, SMARCB1, SMO, SMUG1, SOCS1, SOX11, SOX2, SRC, SSX1, STK11, STK36, SUFU, SYK, SYNE1, TAF1, TAF1L, TAL1, TBX22, TCF12, TCF3, TCF7L1, TCF7L2, TCL1A, TET1, TET2, TFE3, TGFBR2, TGM7, THBS1, TIMP3, TLR4, TLX1, TNFAIP3, TNFRSF14, TNK2, TOP1, TP53, TPR, TRIM24, TRIM33, TRIP11, TRRAP, TSC1, TSC2, TSHR, UBR5, UGT1A1, USP9X, VHL, WAS, WRN, WT1, XPA, XPC, XPO1, XRCC2, ZNF384, ZNF521

Column: oncotarget-09-20409-s004.xlsx-Supplementary_Table_3-Supplementary_Table_3_Significant_genes_ordered_by_cytobands
Caption: The heatmap in Figure 3 shows all significant CNAs ordered by cytobands (see also **Supplementary Table 3**)
Genes (242): ABL1, ABL2, ADAMTS20, ADGRA2, ADGRB3, ADGRL3, AFF1, AKAP9, AKT1, APC, ARID1A, ARID2, ASXL1, ATM, ATR, AURKA, AURKB, AURKC, AXL, BCL10, BCL2L1, BCL6, BLM, BLNK, BMPR1A, BRAF, BRD3, BRIP1, BUB1B, CCND1, CCND2, CCNE1, CDC73, CDH1, CDH2, CDH20, CDK8, CDKN2A, CEBPA, CHEK1, CHEK2, CILK1, CKS1B, CMPK1, COL1A1, CRBN, CREB1, CREBBP, CRKL, CRTC1, CSF1R, CSMD3, CTNNA1, CTNNB1, CYLD, CYP2C19, DAXX, DCC, DICER1, DNMT3A, DPYD, DST, EGFR, EML4, EP300, EP400, EPHA3, EPHB1, ERBB2, ERBB3, ERCC2, ERCC5, ERG, ESR1, EXT1, EZH2, FANCA, FANCD2, FBXW7, FGFR1, FGFR2, FGFR3, FGFR4, FLCN, FLT1, FLT3, FOXO1, FOXO3, FOXP1, FOXP4, FZR1, GATA2, GDNF, GNAS, GRM8, GUCY1A2, HIF1A, HNF1A, HOOK3, HSP90AA1, HSP90AB1, IDH2, IGF1R, IGF2, IGF2R, IKBKB, IL6ST, IL7R, IRS2, ITGA10, ITGA9, ITGB2, ITGB3, JAK1, JAK2, JAK3, KAT6A, KDR, KIT, KMT2C, KNL1, LCK, LIFR, LPP, LRP1B, LTK, MAF, MAGI1, MALT1, MAP2K1, MAPK1, MARK1, MARK4, MBD1, MCL1, MDM4, MET, MITF, MLH1, MLLT10, MN1, MPL, MSH2, MTOR, MTR, MUTYH, MYC, MYH9, NBN, NCOA2, NF1, NF2, NFKB1, NIN, NLRP1, NOTCH1, NOTCH2, NOTCH4, NPM1, NRAS, NSD1, NSD2, NTRK1, NTRK3, NUMA1, NUP214, PAX5, PAX7, PBRM1, PDE4DIP, PDGFB, PDGFRA, PER1, PGAP3, PIK3C2B, PIK3CD, PIK3CG, PIK3R1, PIK3R2, PIM1, PKHD1, PLCG1, PLEKHG5, PML, PMS2, POT1, PPARG, PRKDC, PTCH1, PTGS2, PTPN11, PTPRD, PTPRT, RAD50, RAF1, RALGDS, RB1, RET, RNF213, ROS1, RPS6KA2, RRM1, RUNX1, SAMD9, SDHA, SDHB, SDHC, SEPTIN9, SETD2, SF3B1, SMAD2, SMAD4, SMARCA4, SMARCB1, SRC, SUFU, SYK, SYNE1, TAF1L, TCF12, TCF3, TCF7L1, TCL1A, TET1, TET2, TGM7, THBS1, TIMP3, TNK2, TOP1, TP53, TPR, TRIM24, TRIM33, TRIP11, TRRAP, TSC1, TSHR, UBR5, WRN, ZNF384, ZNF521
